Paper: PMC4010578
Source: Rummagene, which extracts columns of genes from supplementary tables. Genes are given as human symbols even where the study used another organism, and not in the table's order.

Column: v1.xml-Table_1-Genetic_modification
Genes (5): CD46, CD55, MUC5AC, PROCR, TFPI
